Paper: PMC8458383 (part 2 of 2)
Source: Rummagene, which extracts columns of genes from supplementary tables. Genes are given as human symbols even where the study used another organism, and not in the table's order.

Column: 41467_2021_25792_MOESM6_ESM.xlsx-limma_McEvoy_et_al-Table_S3_Related_to_Figure_3_Differential_gene_expression_analyses_between_retinoblastoma_subtypes
Caption: found differentially expressed between the two subtypes (6207/20408, adjusted p-value < 0.05) (Supplementary Data **3**)  Supplementary Data 3
Genes (2459): GUCA1C, EHMT2, COL9A1, PTN, UBE2Q2, MYO3B, TCEAL1, NTRK2, NUP98, ATP6AP2, MRM2, LGI2, TMEM221, EPOP, ASAH1, EDIL3, SHF, KCNK5, HPCA, MTFR1, SMARCD2, SNRPA, PIM3, ACBD6, MEGF6, CDC37L1, PCGF3, ACSL6, HYCC1, ELAVL1, SEC14L5, MAP7D1, NFAT5, BRCA2, DVL2, ANLN, ZNF124, STYXL1, NRGN, ARHGAP11A, CLSTN2, KPNB1, GON4L, NXPE3, CCDC120, SORBS2, ZNF668, TGIF2, GNB2, GUCY2D, CACNA1B, ACP2, PLEKHG4B, CHST6, BBIP1, MCM8, FARP1, HEMK2, RSRC2, TMEM230, HDGF, THAP4, FGF12, GRM2, RABL3, TXNDC17, H1-4, RPGRIP1, GNB5, PLCB4, H1-5, SLA, FAM107A, TMCC2, ZIM3, TMEM150C, ZNF490, PHLDA3, PPIF, WDR5B, DENND2B, IFT46, HEATR1, STOX2, CDC42EP3, PHF19, SNAP47, LDLRAD4, PDZRN3, PCDHB12, ATG4D, GTF2H5, MFSD2A, ST6GALNAC5, CCT7, SAP30BP, ATXN1, USP39, PATZ1, CREBL2, ACVR1, BMPER, UFL1, SULT1C4, IFNGR1, SLC35A5, A2M, SLC5A6, SMC2, SVOP, STXBP6, EMC2, PRR16, ECHDC2, TMEM168, SAMD1, POLA2, MMD, IMPA1, ZNF273, XRCC5, AGBL2, MTAP, HMGA1, PDE10A, ADGRL3, AURKA, ADD1, SORCS2, TNRC6C, JUND, ATAT1, RIDA, CAMK1D, PLXNA1, AZIN2, CFAP91, DIAPH3, NCAPH, UBAP1L, ZNF579, BROX, RAD54L2, CNEP1R1, H3C4, CCNB1, PRPH2, SLC17A5, MED30, EPB41L2, MEN1, PLPPR5, CDC25C, MIGA1, ZNF562, SLC15A4, GPRC5A, ARHGEF28, KLHL36, INIP, TRPC5, SLC30A9, ZFP64, CMTM8, ATXN1L, ETFDH, DDX54, PLPPR4, TIPE1, SYT16, DCLK3, LSM5, SLC2A8, PTPRJ, MDK, SPAG16, SMARCC1, NOL3, WDR7, TMEM100, CDHR5, NSMAF, ACAT1, PDE9A, TTLL12, DCAF7, BLM, DEPP1, FZD3, JCAD, NFYA, STK38, CPAP, PJVK, SNAP25, TOE1, BASP1, RUSC1, ATP8B2, GTSE1, SHFL, PNPT1, TEX2, RPRD2, MICAL1, TMEM183A, RP1L1, DLGAP2, RDH8, MGST1, HASPIN, TTLL1, TERF2IP, PXMP2, ZSCAN30, SCD, PPIH, IRGQ, MPDZ, SIMC1, TACC3, PLEKHA7, SOX2, ZNF384, EDC3, GNAT2, GPR78, ADCY1, SLC25A1, EPHX2, MAP7, PIEZO1, NAXE, FGFR1OP2, RSRP1, ZNF703, CHODL, SH3RF1, FXYD6, TLCD3A, MLYCD, TMEM151B, ESAM, RAD9A, RP1, CENPN, IFT38, PTPN3, ZFAND4, STX7, BBS12, PMPCA, CYP26B1, SAAL1, NCOA2, CSMD3, LCA5, CHST7, CDKL2, NDC80, CASQ1, ALS2CL, KDM4C, NBR1, KLF13, POLI, STAC, EXOC1, PNPO, EXO1, UQCRB, SMARCD1, CCDC167, FGL2, ZW10, PTDSS1, TDP1, ATAD3A, SSR2, HSD17B12, LGI4, ZNF254, C6orf120, TNFRSF21, ELAVL2, KDM7A, COA5, STK35, TCTA, B4GALT6, DLL3, KMT5A, CHTOP, KCNQ5, WDR11, PLCG1, CLASP2, UBQLN1, DIRAS1, WSB1, ZBTB38, KBTBD11, SPTBN2, SYT13, ACKR3, LSM14B, CLIP4, MXD3, CSNK1G1, LIN9, CMTM4, LIG3, ATP1A2, BTBD3, TXNDC11, ABL1, PSMG4, RUFY3, ABCB6, TOPBP1, TMEM129, PCTP, PCDHB6, TPBG, CCDC112, NSL1, LASP1, CYP27A1, CDC6, DDX19A, TEDC2, GSAP, KLHL34, ARHGEF9, ARHGEF39, ATF6B, SCRIB, CTR9, IGSF11, BRD9, EXTL2, IFNAR1, LPAR6, EPB41L3, ZSCAN9, SCAMP1, FBXW7, GLT8D1, PABPC3, SLC12A2, GRAMD1A, DCHS1, ASPH, RANBP3, SERGEF, ADGRL4, PHLPP2, COPS7B, SQLE, REC8, ELOVL4, CDR2L, TASP1, FILIP1L, CTNND2, LURAP1L, BEX2, AKT2, LACTB2, CHAF1A, GUCA1A, SPATS2L, DPY19L4, ABCA1, HMG20A, PSMD14, IRAK4, CEP170B, CCR4, CPQ, NDRG1, CHSY1, CCSER1, ZFAND3, HUS1B, CSK, ZNF426, IFT20, ZSCAN16, RSPO1, RNPEP, GPR63, MIS18A, PRPS2, SEMA6B, FOXM1, NRP1, HNRNPA0, SLC22A23, ABCA5, HIBCH, ERFE, NIPAL2, WDR31, CDC42SE1, GABPB1, SPTBN5, UGCG, SLC25A12, CUL9, TMEM35A, DDIAS, CNNM4, HOOK1, MYO9A, ARL6IP5, SLC12A5, MAP4, PRKACB, LBH, PDE1A, ZNF19, AMN1, MAOA, DNAAF9, EPHA4, GUCD1, BEND3, UBR3, PFDN2, FLOT1, UGT8, SLC13A2, PLAAT1, RNASEH2B, RAD17, TIPRL, ARHGAP33, UBXN1, GRK6, BAZ1A, POGK, CENPW, SPC25, HPS5, MED1, CPAMD8, C11orf71, NAT1, EPCAM, CTPS1, SLC44A5, BMAL2, CASTOR2, PIMREG, TM7SF3, VLDLR, CKS2, CIPC, DHCR7, CHAMP1, MTCL1, ASAP2, EXTL3, AMBP, RGR, SNRPC, KANSL1, MINDY2, GRAMD1B, RPAIN, IPO9, SLC25A15, PRR3, EGF, HOXD3, SLC35D1, TNFRSF4, FRYL, ZCCHC18, IBTK, DLGAP5, MYLK4, ZNF100, NIPA1, LSM7, EFNB3, TUBA4A, TEKT5, PRRC2C, SLCO1C1, PROM1, RGS12, EHD4, CANX, CRAT, CAMKV, HMGXB4, MAP2, MAGT1, EHMT1, ZNF852, DCUN1D3, PLPPR3, CPSF4, DEPDC1B, ZBTB39, ATP11A, FAAP24, DIXDC1, GMEB2, ZC3H11A, RIOX1, SCYL1, BCL11A, DDX1, STAT4, PEAK1, ESRRG, CLK4, TRIM4, CRISPLD2, DYNC2LI1, P3H3, RBM38, TRIM27, H2BC14, CACNA1A, DCPH1, TFDP2, C8orf88, CDK4, ATP10D, PSPN, MOSPD2, HEATR5A, PHLDB2, SERINC1, RBM43, KDELR1, RANGAP1, PIERCE2, MYO10, CCDC77, PITPNA, DPYSL3, DDIT4, KCNMA1, TP53I11, CPE, GNGT2, IKZF2, NCAPG, HCN2, RNF2, MAP1LC3A, UNK, RNF126, PAFAH2, SAYSD1, VAT1, PPFIA2, ATP6V0D2, PIK3CA, FAM53C, ADRA2A, ZNF326, SSBP3, ATAD5, TIGD4, PEX7, ARL2BP, TTC28, CEP76, CEP164, SAPCD2, PPP1R3D, POP7, SV2B, PRC1, RORA, NSF, ME1, GBP1, RMP64, STX12, TENM2, TADA2A, FNDC5, ABCG2, CENPX, EBAG9, GSTA4, VANGL2, NENF, ZSCAN2, GABARAPL1, FAN1, SAXO6, NFS1, TSKU, CPEB4, DLK1, GPM6A, POLR3GL, SEMA4C, OCEL1, FUT8, PDE3B, GAS2L3, MAPKAPK5, KCNG3, RAB36, BCL9, FZD1, NKX2-5, GRWD1, H3C3, COTL1, PCDHB8, TAPT1, ARMC9, MT3, PDE4D, RP9, ZNF682, ERRFI1, ANKRA2, ATL2, TMEM170A, LIPG, ANKMY2, RTBDN, ZNF697, TRAPPC6B, TEDC1, KHDRBS1, ABCA4, BRMS1L, MCM4, PIH1D2, SLC20A2, PER3, ZNF875, SP3, LYRM1, TMEM50B, GRAMD2B, ASB13, RIPOR3, DNA2, GPC2, DDX25, GPAT4, FKTN, ATXN7L3, SELENOS, PIP4K2A, MKI67, PDE11A, DRAXIN, AMY2B, RGS9BP, FBXO15, PARP12, MACROH2A2, KRTAP17-1, SORCS1, C21orf58, LRRC75B, WDR46, SF3A1, PSMG3, CHST8, RSPH3, PLA2G15, UBALD2, IFT88, ATP6V1B2, TECPR2, CCDC59, GLRA1, IFI35, ZCCHC12, SPG11, RDH12, ARPC5L, F2R, GOLM1, GEMIN4, SASH1, PELP1, ZNF738, SLC2A9, CENPL, CACNB3, TSNAXIP1, GEN1, SLC39A5, ANKRD33, NELFCD, ADAMTS17, OGFRL1, GET1, CANT1, CD19, SVOPL, ZNF827, ASPM, HSPA12B, HAUS6, ZNF232, LPXN, ATP6V1A, PPP2R5E, SCOC, ORC2, GGA2, KCNC2, FLT4, ANKS6, POLR3E, TONSL, PLIN5, NCAPD3, SCP2, DUSP12, NTF3, KDM4A, NCBP3, NUCKS1, ARMC7, NKAIN1, PCOLCE2, ATXN7L1, DNAAF4, CAMK1G, MAP3K1, TMPRSS3, KATNIP, PRKAR2B, BNIP2, TIMM50, KCTD18, METRN, ZNF570, CHCHD1, PRPF40A, EHD1, ATP13A1, TTL, NDFIP1, H3C2, CNGB1, ACOT9, IFI16, ZMAT1, CCDC88A, ZNF280C, RAD51C, AP1G1, CDIPT, METTL8, CCNA2, CCDC146, PLA2G12A, PARD6B, ENTREP3, CCT5, PIK3C2B, ABAT, CDC20, NARF, PRDM15, SCP2D1, DNAJC6, POLH, GAB1, TIMM17A, R3HDM1, DMRT2, NKAPL, HMGCR, ATF7IP2, SEMA6D, KCND3, ZNF23, CALCB, KIFC1, CEP290, CFAP36, ARHGAP20, HMGB3, SESN2, SLC38A10, NPY5R, AARS1, ONECUT1, MEGF9, IPO5, TSR1, CDCA4, TMEM102, TBC1D31, RIPOR1, PXDN, PEX11A, PCDHB2, TSEN54, DNAJB5, ADHFE1, PLEKHG2, IGDCC3, TICRR, ALK, NDRG3, PHKB, HROB, BTC, LRRC63, LLGL1, SLC25A53, NELFE, EPB41L1, SMIM24, ITM2C, FUT1, FAIM, LSS, SLC38A3, KIAA1549, PIM1, CKAP2L, ANXA7, SUPT4H1, GFOD1, SEH1L, SARNP, UBE2L3, SH2D4A, PIK3CB, MGLL, PARPBP, FTO, CADM2, ITGB1BP1, ENPP4, CNIH4, ILF2, IFT43, NOD1, CLPTM1L, CPEB2, RETREG3, MVB12B, B4GAT1, SESN1, FDFT1, FLAD1, POLE3, POLA1, ACVR1B, TMBIM1, PCNT, PCMTD2, RNF44, SMC1A, DSCC1, NOP58, TMEM86A, SOCS2, PCK2, GPR161, DDX52, PAQR3, ACLY, CFAP47, SERPINA5, ARMC6, KNSTRN, CLPX, TRIM44, TPH1, SEC23B, PCLO, BID, HCN3, NTAQ1, CENPA, FKBP5, PLCD4, KIF18A, MT2A, STK17B, IL33, PTTG1, C1orf35, NT5DC1, ZNF695, CNR1, RAPGEF2, H2BC9, ZNF85, KLF3, PTGS1, FANK1, RALGDS, ITGB5, PACRG, CARD9, CACNA2D4, STOM, WNK4, DPF1, ZNF93, ADI1, TCTN1, MDC1, FBXO16, ASAP1, BCO2, ALMS1, CLEC4A, CCDC137, C1QTNF4, ICA1, CCKAR, DYNLL2, OGDHL, SLC6A6, TLN2, RAVER1, ESCO2, KIF20A, MON1B, PBLD, MAP9, CHMP4B, GPM6B, NME5, FIRRM, COBL, ANKRD50, NFYC, MPP4, TMEM231, MYL5, ANKRD12, USP53, DNAAF11, RASEF, TROAP, SPTBN4, NPTN, LRRC59, DEPDC1, SNRPB2, RRP36, PRELID2, SLIT1, NCALD, KBTBD4, CRKL, TK1, ITGA4, SMARCA4, ARSG, TMBIM4, TK2, EXOC3L1, ZNF431, BLTP3A, SLTM, ZRANB2, ZBED6, H2BC5, SFMBT2, SPINK4, ZBTB5, GMNN, GAB2, CWC27, KCP, KCNMB4, CCND3, GABARAPL2, PAK4, GINS1, SLC24A4, DMAC1, WDR25, DHX8, CLK2, QRFPR, PDXP, SBK1, TIMP4, ARL5B, TPRG1L, MYO19, HNRNPR, GRK3, KIF23, RAP2A, BIRC5, ODF2L, ZNF672, FBXL5, DAXX, RHEB, MEAK7, TFF1, AP4B1, LIN7A, COMMD8, CHMP2A, LHX4, DUSP7, FBL, KSR2, MROH1, ALDH16A1, MAN2A1, NUAK2, IMPDH1, TIGD7, CAMK2D, NCOR2, PIGP, LAMP5, KIF3C, TRAF4, SIRPA, ATP6V1C1, KLHDC3, MLEC, KCTD1, MIER2, CES2, GPR6, HDGFL2, LRP2BP, ABLIM2, FAM107B, GNL2, TTK, CCNF, RAD18, SNRPE, CHD9, UBAP2, MLC1, CA13, PPP3CA, P2RY1, CFAP263, LGMN, INSIG1, PRICKLE1, PEX3, SNRPF, ULBP2, ARHGAP29, NAA40, ARHGAP11B, NOVA2, DGCR2, ABCF1, GALT, KASH5, GIT1, ERLIN2, TMEM107, TMEM106B, PPP2R2B, KCMF1, MTA3, AKTIP, GASK1B, GRIK3, TMEM254, KATNBL1, CERS2, TMEM87B, SIAH3, NEK2, SLC25A19, STX10, COLEC11, DDX42, ANAPC11, RFC3, HERPUD1, ETFB, SCN2A, PPM1N, LIMD2, PLCB3, NRAS, CAVIN4, DEDD, AGA, CETN2, NDUFB5, EIF4EBP2, CEP131, DSCAM, PODXL, SOX11, NOL11, TSPAN11, FBXL2, GMPR, MCM5, UBE3D, MSC, CHD3, RNF169, MRGBP, DNAJC24, CDH17, KIRREL3, DHX9, TRIM2, PCDHB11, UHMK1, KIF14, RTKN2, TERT, PLEKHH1, DPP10, GSTO2, TTC7B, SYT6, EFNA1, MAN1C1, ARL13B, TPPP3, MLLT11, MEX3D, KEL, IQGAP2, HOPX, TEX14, VWCE, KLHL41, DCX, GPR153, WFDC1, RAB18, RAB40C, RASSF4, TENT4B, CEP72, ALPK2, ZNF404, TBR1, NUP50, SIK3, TIGD3, INPP1, FSTL5, MEF2C, PUM3, SSC4D, FGD1, ANKRD13C, ZNF514, C1orf174, ARHGDIA, DDIT4L, ABI3, METTL25, SAT1, TEX10, CYP2E1, CCDC71L, SLC8A1, RNFT1, LDLR, ATP1A1, ITPR2, LRP4, GRAMD2A, MTHFD1, PUS7L, ZFPM2, CDC25B, ZNF71, OTUD3, MYO5C, FAM131B, BCL7A, PPP6C, SRRT, CUTA, ARHGAP19, HRH2, NETO1, GCA, ENDOG, ARFIP1, ZNF574, ZNF286A, IGIP, H4C8, FGFR3, NALF2, LRRC23, KDELR2, GOLGB1, GMEB1, BLVRA, PRKCA, EXOSC3, C1S, INTS13, CMTR2, KIF15, C2orf69, PSMA6, FYCO1, RBBP4, UQCRC2, GP9, CNGB3, NUMBL, MAP1LC3B, TP53INP2, PIGV, SLC16A9, ASS1, LZTFL1, LRIT1, ZDHHC18, NBEAL1, GABRG2, EFHC2, ACBD4, PKMYT1, DTX3L, MTCL3, H1-3, STH, MTERF2, DTYMK, MYH10, MTFR2, ST6GALNAC2, MREG, CKMT2, TBC1D9, ACTL7B, SKIDA1, MYO1H, FAM167A, UBE2O, MDH1B, ENOSF1, QRICH2, RHPN2, ZBED4, FPGS, OTULIN, RBM4, ENSA, SMAD5, CERK, SHPK, ZRANB1, PLA2G10, NHLH1, KDM1A, MEX3A, GNG4, CDH20, FAM89B, NDUFC1, HSD11B2, AUNIP, PCDHB7, SMYD3, CNOT2, SPSB1, EOGT, SMAD9, EDNRB, TEAD1, DHCR24, FUNDC1, PRSS12, FAM171A1, MDGA1, KCNV2, TSPAN3, MPI, ST8SIA3, TM6SF2, MORC2, CA2, PYGO2, KIF26A, TSN, ZNF423, PRUNE2, TRIM11, RGS11, PDE6H, CES4A, WASF1, BTRC, ZNF519, AIG1, TRAK1, RNF216, MRPL33, PMEPA1, ARFGEF1, PLK4, ZMYND12, ZBTB17, TDRP, PSME4, SULT1A1, MLXIP, RNF183, QSER1, MIIP, AAK1, ZNF829, PPP1R14A, RWDD2A, VARS1, NEGR1, MRPL23, SLC25A27, SLC27A6, CDCA8, B3GNT8, SEMA5A, SAT2, ATG9B, NRG3, TLL2, COL4A4, EXO5, ZMYND8, NFASC, FBXO43, SEC24D, TMEM63C, IGFBPL1, RHOBTB3, RANBP1, TAFA4, AKNA, RBM15, AGAP1, DTD1, STK17A, ADD3, GATAD2B, SMARCE1, NECAB2, CPEB3, CNTROB, TOMM5, DBF4, HMGN3, GLCE, KAZN, FAM168B, SGIP1, JRK, RBL2, SYBU, LYSMD2, PLK3, FSCN1, CASP7, DGKH, NUP93, SOX4, SLCO5A1, GALC, ZNF74, KLF6, AURKB, UTP18, ARLN, SUV39H1, EML4, UBE2C, MATCAP2, APBA2, ROBO1, DMRT3, TINCR, CCDC24, ZDHHC7, HMOX2, PLEKHH3, IMPG2, RAB3C, ORAI3, MRTO4, ODF2, JTB, IL6ST, TMEM87A, GAREM2, TMEM50A, DBNDD1, TP53INP1, BAIAP2, NQO1, SLC35B1, GNAL, LRRC4, UBE2Q1, BCHE, AGAP3, RSPH14, TRDMT1, SRGAP2, UBL3, ENOX1, MLF1, LRATD2, VPS37A, SCG3, PKP2, CKAP5, MERTK, BDH2, RNF145, SCARA3, CBX2, IFI27L2, ZNF653, KCTD20, SESTD1, TNXB, SNAP23, SLC38A12, SLC16A1, SATB2, RTEL1, TJAP1, PPIP5K1, BORA, GUF1, ENKUR, RHOBTB1, ZNF678, RAMP1, HAUS8, CAMSAP1, PPEF1, ANTXR2, ADAMTS14, MEF2A, PLXDC1, NBAS, FBXO41, AGRN, SEC31B, C11orf96, NCAPD2, DCPS, ASIC2, HMGCS1, USP10, RIC3, ZNF256, EMSY, RERG, NOPCHAP1, CSRNP3, HEG1, MPPE1, CENPQ, RELT, GFM1, CIT, SLC12A6, CCNB2, RNF8, SERPINB6, RRAGB, EPM2A, CCPG1, AUH, LOC107986768, SPARCL1, DTL, LGR4, DIP2A, IFI44L, ZMIZ1, RGCC, SYCE1L, SH3BP5, CDC50A, RIBC1, PRKX, PALMD, POU2F1, MAGEH1, CCND1, KNL1, AGPAT3, XPO5, SFXN3, NCEH1, NDUFA5, FBXO31, SHC2, NDE1, ARL4D, TENT4A, SEMA6C, CCT3, TMEM17, CCDC191, ACYP2, FGGY, NKX3-2, MORF4L2, C11orf65, MALT1, FOXK2, CYP20A1, WWP1, CFAP418, FBRSL1, DOCK11, CERS6, C16orf46, PHACTR4, FDPS, PLK1, ZNF280D, OSBPL6, FERMT2, COPS3, SLC41A3, MSANTD3, DCP2, KBTBD2, ANP32E, MTMR9, MAGEF1, NTNG2, PNPLA4, STK26, SLC24A2, GREM2, FBXL17, SEPHS1, CTDNEP1, CTPS2, TSPAN31, ADAM19, RRM2B, TAGLN3, TAF5, ITPRIPL1, CSE1L, HES1, MCF2L2, PPARGC1A, FGD3, LMNB2, EYS, RABIF, TMEM65, NCS1, CRYGS, PLA2G5, AUTS2, ITGAV, ASPHD2, HGH1, ZNF365, NDN, METTL13, KIF18B, POLR3C, SPDL1, PJA2, FKBP7, HK1, KIF2C, FBLN2, TIAM2, CLDN12, HYDIN, IFIT1, EEA1, RBM33, DAAM2, SCAF4, NIM1K, DMXL1, FPGT, KLF18, CYP4V2, AQP11, ANKRD6, RERGL, MAK, HUWE1, RADX, RGMB, GPR160, EPS15L1, RECQL4, ACP5, SLC10A4, CFAP70, WRAP53, PPP1R18, JPT1, ITM2A, FOXP4, TMEM120B, JAK1, TOP2A, C3orf18, PABPC4L, MMP24, PTBP1, DKC1, HPS1, RCAN3, TMEM186, RAD54L, PMF1, NDRG2, GALNT11, ARHGEF6, KCNH4, SMAD1, GINS4, HS3ST4, LRR1, COL27A1, SPECC1L, HELLS, SLC17A7, SLC4A4, TMEM64, CDK2, MTHFD1L, CACYBP, MTM1, COL4A3, TMEM132A, TP53, RBM14, FAM174A, CHGB, ZFTA, HNRNPLL, DAGLA, CELF1, GDNF, EIF2B1, EXPH5, SLC23A2, FAM163B, SLC27A3, CABP7, NICN1, CNOT12, RBMX, IGF2BP1, PAK1IP1, EFR3A, FAM120B, PHETA1, PINK1, HAUS7, CDC25A, PDS5B, POGZ, SRF, AARS2, PALS1, DLG2, CEP78, ZC3H3, HIC2, G3BP2, H4C5, PARL, CACNA1G, PROS1, ACTR3, LRFN4, RMDN1, POLR1E, DARS2, DRC9, GBE1, UBAP2L, NDUFAF5, TAS2R5, NRCAM, ADAM9, GRIA1, RFX5, PPP1R3E, FHOD3, IGSF5, NUP62, ARMH3, CHEK1, GNB4, VPS72, MYL4, ZNF696, SLC52A2, ADCY5, GALR3, DDAH1, TMA16, MPST, ELAVL3, RBM8A, MYO5A, G3BP1, DDA1, SYNM, OSCP1, OSBPL9, EID2B, TMEM35B, FXN, BRCA1, FAM117A, YOD1, SAP130, PREPL, KLHDC10, ZSWIM9, GCC2, C7orf33, WIZ, L3MBTL3, CSPG4, TMEM53, GPATCH4, MRPL48, RFX2, SHANK2, HIPK1, EYA2, CEP152, ROBO3, PRNP, SARAF, TPD52, TOR1AIP2, PAQR9, AP4E1, ASRGL1, RS1, ZBED11, WDR12, VCAN, MAPK14, CFAP90, PLEKHO1, CX3CL1, KCNK3, ADAMTS3, ACSL1, SLX4IP, ATAD2, SCG5, TTC8, PRKCQ, IFT74, DBN1, SYT1, HNMT, NEIL3, SHMT2, CCDC150, EBP, CDK5RAP2, BTBD8, NOP2, AFAP1, GLRX2, CEBPG, HNRNPU, ZMYM3, LMNB1, INCENP, BBS1, IL11RA, CYTH2, GTPBP8, NUDT15, ERCC6L, COQ8A, MYF6, ISG20L2, CPT2, AHDC1, ASH1L, SPTLC3, SPC24, NUP88, MKNK1, HMGCL, UNC119, SLC15A2, SKA1, TSTD3P, MTMR10, DEFB119, PNMA8A, RNF114, ZNF410, PLS1, STRADA, VASH2, ZFYVE27, ABCC8, CD164, AGGF1, E2F2, CHRNA1, TTYH3, SRSF7, IVNS1ABP, DPY19L2, LNX2, C1orf54, KIRREL1, E2F1, SETDB1, SP5, FBLN1, STXBP3, SKP2, CDH24, STC1, GAP43, CPLX2, MDM4, ZNF385B, TRIAP1, INSM2, AATF, SREBF2, DNMT3A, MICU3, CCSAP, PAQR6, CTSF, CA11, LRRC39, SNX27, UNC80, SYT7, MCF2, ABI2, TUFT1, STON2, SLC2A1, RBP3, KIF20B, ZBTB20, ZNF850, PSMD1, SERPINA3, SACK1D, PPAN, PEX12, CUX2, TRIM52, HSPBAP1, RAB33A, TUB, IRS2, USH2A, PRDM16, AKR1C3, BIRC2, CCDC32, EXTL1, IQGAP3, KIAA1958, TRAIP, LYPLAL1, IGSF9B, HOMER3, ACCS, GRAMD4, PCGF2, LAMTOR3, NPR2, PREP, ANXA4, NXPH1, DISP1, FIGN, TEPSIN, IFT57, ZNF669, MAPDA, B4GALT3, RNF146, BAZ1B, PLSCR4, DHFR2, TM2D3, SYNJ1, SDE2, CRX, RGS7, HJURP, PRMT7, GCK, EIF2S2, SKA3, TSPAN7, ALDH1B1, ANKRD65, NHSL3, TPGS2, ASF1B, ZNF99, ZNRF4, FAM149A, VPS35, BBS2, SLC25A51, FAM174B, CAPN3, ITFG1, FMN1, RNF170, VSIG2, EFS, SYNE1, UBE2G1, YTHDF2, ZBTB2, NECAP1, PLCE1, NR1H3, TMEM9B, LBR, SLC46A1, KLHL3, CCDC186, RGS3, PCDHB4, MRPL11, DACH1, ABCA7, CRELD1, STPG1, DZIP3, AKR1C1, DNAJA2, CDCA7, SF3B2, GRIN2D, KIF11, CYP46A1, EFCAB8, RNF11, FAM135A, CDCA5, EPS15, BMAL1, CD24, CDKN3, C2CD2, CNPY3, PSD3, TTC21A, NSG1, REEP1, LHFPL6, PPP1R9A, FZD6, VPS13C, DUSP6, PHLDB1, MEIS1, THBS3, RBP7, CHST1, KLHL25, LSM2, CYP2U1, PRPF3, PARS2, CSN2, C14orf132, ZNF281, ESPL1, USP14, KCNA4, PAPSS1, PHLDA1, OXR1, SUN2, CFAP69, ING1, SPR, S100B, RCOR2, ACTR10, COL11A2, UBA3, DOLPP1, SIRT3, CDKN2A, IDE, PLEKHB1, ACBD5, TFAM, SHROOM3, NOC4L, BCORL1, SUV39H2, PRKCB, TRPC1, IRF9, JMJD6, MRPL37, WDR62, EBF3, SNTB2, CLCN4, RBM34, NAV1, MARS2, SF1, USP36, SLC1A7, UBE2R2, ARHGAP10, SMAD2, CACNB2, NOXA1, NIPAL3, UPRT, TRIO, PHF7, GUCA1B, NCOA7, SORL1, SPATS2, MRPS17, BBOF1, TOGARAM1, ABCG1, SLC46A3, ZBTB9, LAMB2, TRIM46, RPP30, CLCN3, FUT2, PTPN13, LHFPL3, PSMG2, CNKSR1, GID4, BBS4, SPAG1, WDR17, SLC39A1, GNPNAT1, MBTPS1, ITIH5, KLHL4, SLC25A47, DTNB, CMC4, FADS1, SERINC3, MAD2L1BP, DPYD, SPAG5, ITSN2, HENMT1, ZNF428, CSNK2A1, POLE, POLQ, TMX4, SMG7, PTP4A1, DAB2, FANCE, ACAT2, WDR73, TRPC5OS, WWC2, DAPL1, TBCD, ATP2B3, NTM, UBE2T, MAFG, PPHLN1, MPZL1, TRIP13, MAD2L1, PCDHB10, RIMS4, LGALSL, PDC, GEM, CARMIL3, ARR3, MFN1, RCC1, SLC16A6, EIF5B, CENPM, SAP30, LAPTM4B, MTIF3, HCFC1, IQCK, SHOX2, CCDC9, KHSRP, MTURN, ENPP2, RNF13, RCC2, MAGI2, PSMA7, MRM3, IFFO2, TNFSF4, ZFHX2, MEX3C, SNX14, ZDHHC22, CKAP2, MRPL58, MOAP1, COL26A1, TCF3, PRUNE1, SH3BP4, TOMM22, POLB, LACC1, TTC14, ZWILCH, DCAF15, FAM110A, DOP1A, COBLL1, AKAP9, ADSS1, SRP19, ARHGEF2, ZNF792, TMTC4, HSD17B11, FOXO6, EMP2, SLC26A9, SYN2, ZNF200, GIMAP7, PITPNC1, TRMT10C, BUB1, LRRC34, SHB, MSANTD2, ZNF362, LONP2, CITED2, CCDC88C, SLC2A3, LRRC45, SF3B4, UCK2, HNRNPC, NDOR1, POC1A, KIFC3, SPINDOC, PTGR2, TPX2, DNMT1, SLITRK4, PTX3, RASGRP1, GRP, UNC50, SLC1A5, ZNF451, RNF24, FKBPL, PGAM2, POLR2D, PRCD, OPTN, CD83, RAPH1, LIPA, TNFAIP3, TAF6L, TMEM187, MRPS18A, FGD4, PRMT3, PIGB, ASXL3, EML1, CHAC2, ISOC1, CENPF, ARHGAP12, MARK2, TRIM62, PGM3, IDI1, SEC62, GOLM2, NBDY, LRRN1, ARRDC4, ANKRD55, DUSP18, ABL2, MYB, NAP1L1, BTG2, BEX5, CDC45, PKNOX1, MAP3K3, MYO5B, PGAP4, GJC1, XIAP, NLN, HCN1, MCM10, ZDHHC5, PRAME, SCRN1, ST8SIA2, HRK, BYSL, ANK2, SPAG17, TMEM178A, GALNT7, ALCAM, CHTF18, DDHD2, TCF20, GIPR, SEMA6A, INTU, NDC1, KCNQ2, TACC2, ZNF628, NOL10, CDC27, ESS2, REV3L, POLR1H, MED20, KLF5, LRRC46, SRSF2, ANAPC4, FTSJ3, PLCXD1, GSK3A, ZDHHC2, GLUD1, BRAP, NUDT1, AMT, CENPO, SLC2A11, PPM1H, NLK, APH1A, MST1, MRPL42, RBM15B, TRPM8, GPRC5B, KLF9, YIPF5, ITGAE, MYBL2, EWSR1, TYSND1, BBS7, EME1, MRPL9, PTPRM, PLEKHF2, SPATA13, ZFP41, ANOS1, SAC3D1, SELENOP, BCAS3, STAG3, UFSP1, CAMKK2, MYLK, HECW2, PCBP2, TM2D1, NPHS1, C12orf60, KCNH2, STIL, ZBTB33, ZAR1, JAK2, GJC2, DRC11, UMPS, MCM7, HS3ST5, H2AJ, DHX32, PXT1, AJAP1, SLC19A1, TCN2, RIMS2, PHYHD1, ZNF22, DNAI7, HLA-DRA, TRABD, ZNF334, TRAPPC8, SLC12A1, H4C4, DDX39A, NUF2, JADE3, LMCD1, RRAD, GLYATL1, USP3, GARIN5A, MLX, PSMD4, TOMM6, SF3A2, CLDN11, ID2, ABI1, KDM6B, SH3GL1, EPHA7, FBXO10, FLT1, LMO4, RAB11FIP2, CC2D2A, DAP3, YY1AP1, GRIK5, IMPG1, PLP1, TRMT6, PCDHB16, MTCL2, KRTCAP2, LMLN, ETFRF1, METTL9, TMEM108, TBX19, TENT5A, GTF3A, CROT, CDCA2, PNPLA8, AGTPBP1, BUB1B, HLA-DPA1, RNASEH1, PKIB, GGA3, RAD51, CHRDL1, SLC35E3, ZWINT, PIF1, ZCWPW1, MRLN, PDE6C, LNP1, COA7, NDUFAF1, GYG2, AGPS, DNAAF10, LYN, TMEM132C, ZNF219, MOK, MUC1, CALCOCO2, LMBRD1, CELF6, MYO1C, DYM, PNMA8B, ELF4, FAM111A, GPSM2, SYNCRIP, PRR36, MED12, CENPE, EID1, GLS, FBLN5, SNAP91, SMC4, PALM3, MYO7A, ORC1, C1orf162, ING5, TIGIT, HOXD4, STK36, FAM161B, PDZD2, RNF141, HTR1A, CCDC148, SSTR2
